Gene lists read by software from the paper's tables and supplementary files (Rummagene). Names were converted to human gene symbols, whatever the organism studied; row order is not kept.

Genes (10): TSHZ2, PLSCR4, EBF1, ADH1B, JAM2, AOC3, CAVIN2, LHFPL6, ASPA, TGFBR2
Column: SYB2-19-e70020.nxml-TABLE_8-miRNA

Genes (12): DCN, EGR1, CSRP1, MCAM, PFKFB3, S100A14, SDC1, FN1, DPT, SOCS3, SPTBN1, ARRDC3
Column: SYB2-19-e70020.nxml-TABLE_9-miRNA

Paper: PMC12154848
